Paper: PMC6472943 (part 2 of 3)
Gene lists read by software from the paper's tables and supplementary files (Rummagene). Names were converted to human gene symbols, whatever the organism studied; row order is not kept.

Column: mmc2.xlsx-DEG_Non-Classical_EnCa_vs_Norm-Table_S1_related_to_Figure_1
Caption: compared with Mo (543 upregulated and 322 downregulated; false discovery rate [FDR] ≤ 0.05, **Table S1**)  Table S1. TEMo RNA Seq Data and Signature, Related to Figure 1
Genes (472): RSPH3, KIAA0040, MINDY1, SRCAP, PACC1, APBB3, KAT5, GDAP1, TRMT13, SLC25A20, TRIM5, FLT4, XPO1, ARL11, FAXDC2, RUSF1, NLN, AGO2, DHX32, ZNF808, KATNBL1, PRR4, PLA2G7, ZNF354A, GNA13, TRIO, PHYKPL, ALKBH8, ABCC3, SLC35B4, TRIM16, FOXK2, DPAGT1, SLC7A5, RFTN2, NCOR2, TYSND1, SPATA1, ESD, AP5M1, DCAF11, PRRC1, PTCD3, FAM120AOS, ABHD18, CTNNB1, STK24, RFXAP, TASOR, FRAT1, ZNF461, ABCC5, FAM114A2, ZNF76, FAR2, LRRC8D, ZNF200, RAPGEF1, VCF2, LCMT2, ARMC10, SLC25A43, FLACC1, FAM171B, IRAK2, TATDN3, DOK1, MYO9A, RIMOC1, KLHL8, KCNMB4, KAT14, DIXDC1, ZNF440, SCRN3, ZSCAN21, GPATCH1, MTERF4, GATAD2A, TSLIG3B, ANO9, SLC22A16, SPMIP4, AGPAT5, GATAD1, ZBTB6, EAF2, PDE1C, ST6GAL1, GPATCH11, PDHA1, TAF1A, UQCC1, PRKAG2, NSUN6, METTL8, SPRYD4, PROX2, SDC2, ZBED11, APOL2, POLI, KLHDC1, DNAJC19, LOXL4, SLC15A2, VPS35L, NHSL2, MRPL57, DFFA, GPR139, NDUFS1, EARS2, TMEM128, LMNB1, FANCC, KRCC1, ADCY7, SIRAL1, TANGO2, CDAN1, NAALAD2, INTS7, MTRF1, CEP83, PIGV, MAPDA, GPNMB, CX3CR1, CD180, ARHGEF10L, HPCAL1, STOML2, METTL15, COQ4, CEP78, WDR5, ERI2, GNPDA1, EXO5, HDHD2, MRTO4, SPI1, UQCC5, TMEM126A, TRUB2, MAMLD1, PARP9, COA4, ITGB3BP, SEMA6B, SELPLG, AMMECR1L, PDHX, ZNF140, WDR13, FRMD3, PEPD, ANKRD40, TLR5, NOPCHAP1, GAPT, HIKESHI, ZC2HC1C, POC5, GLCE, GCNA, SPRN, BCAR3, CD1D, C9orf40, SMAD1, LCP2, LOXL3, VSIG4, LDAF1, WDR55, G6PC3, TNS1, ATP7A, EML2, SLC60A2, C21orf91, SERPINI2, CIP2A, OLR1, ZNF573, RNF113A, GOT1, MN1, GTF3C5, PRMT6, DENND2D, DGLUCY, COTL1, STYX, ARL13B, SCRG1, GSAP, RAI1, HACE1, NOMO1, SKA2, ZNF852, CWC22, TTC27, TYMP, ZBTB37, MRPL42, COPG2, CDCA7L, CD1C, REXO2, SETD6, OSTM1, SYNJ2BP-COX16, NTAQ1, ZNF493, CERK, USP40, SLC30A6, SETDB2, COX10, HLA-DOA, KBTBD3, FBXL4, MOB1B, FIRRM, ARMC2, SEMA3C, NT5DC1, KCNG2, NUDT16, ZNF449, ZNF337, KBTBD7, GNA12, PDCD11, MTFMT, FAM111A, BACE1, DEXI, PPID, LY96, TSEN2, PPCS, DRC9, ERVH48-1, CETN3, MTX2, SCD, EIF2B1, HERC2, WDR73, TXNL4B, PALB2, ZDHHC24, ZFPM1, TLE3, HMGCL, IMP3, PPME1, TMEM218, EEIG2, UBE2O, GTF3C3, SIRT5, XNDC1N, ARID3B, TUBA8, HAL, ZNF202, TBPL1, PPARGC1B, MYBPHL, RELT, TMPO, TACC1, ASB13, BHLHE40, KIFC3, DSE, EFCAB13, GATB, DESI1, CZIB, GIMAP6, ALPK1, UBAP1, PIP4P2, GANC, NPL, ATOH8, FARS2, NINJ2, IPMK, FANCF, PLEKHA2, EDEM3, RASSF4, CERS5, MSRB2, LYRM7, GALNT6, CLEC4A, NAGA, TBCEL, TAMM41, BTN2A2, ZNF569, HIF1A, ZNF546, ENG, VSTM1, CFDP1, POLR1B, PMP22, VWA8, ZNF195, UQCRQ, CASP8AP2, KCNQ4, TMEM222, CD82, SEMA4B, ATP10D, MANEA, NIPAL3, SLC35A1, MBOAT2, METTL25B, ZNF302, DCK, PLEKHA8, FASTKD1, ZNF185, FGGY, C8orf90, ZNF304, DYNC2I1, UTP4, EIPR1, VPS50, ANKRD27, SMC2, PAPPA, B4GALT5, ALKBH3, C1QBP, MRPL17, PRDM10, SLF1, TCHP, MAP3K2, AFG2A, TIMMDC1, HK2, MTNAP1, PEX1, TMEM185B, ITGA2, RUNDC3B, ZNF780B, RIGI, PATL2, SUOX, TMEM69, WDR77, SLC40A1, ERICH1, CCDC200, MANF, IKBIP, DNM2, TMTC1, TNFSF10, ELF4, REEP5, CALML4, SLC33A1, MTERF2, ZNF606, LSM5, HVCN1, PTK2B, VAV2, IRF3, OSBP2, SSBP3, RASGRP3, JARID2, ANKS3, MYC, ZNF347, GIMAP7, DARS2, AIG1, TFEC, YES1, POP5, RXFP2, TMEM71, L2HGDH, POFUT1, STAMBP, CCRL2, PAQR8, RBCK1, NUDT7, ZNF577, PFAS, PLD1, ZNF718, WDR83, MAP3K10, ZNF526, PMEPA1, GIMAP4, DHRS3, ECHDC1, ZDHHC13, PDIK1L, QSOX1, NUP42, ZNF705A, FAM149B1, DHFR2, CASP6, IAH1, CXCL8, BTN3A2, SAMD9L, NFAT5, SHOC1, ABCE1, ALG6, DDO, IL27RA, CHRNB2, BCAS3, BANF1, UGGT2, APLF, CD109, VOPP1, ZNF397, RNF175, L1CAM, CYP1B1, CPOX, MUL1, MMS19, PIK3R5, ZFAND6, DOP1B, FARP2, TPRKB, ABCA1, APEH, ZSCAN12, PDCD1LG2, POT1, HIGD1A, FAHD1, SDAD1, CCDC170, CCDC92, SNRNP27, DPY19L3, C1GALT1C1, ABHD10, PAN2

Column: mmc2.xlsx-DEG_Non-Classical_EnCa_vs_Norm-Unnamed_1
Caption: compared with Mo (543 upregulated and 322 downregulated; false discovery rate [FDR] ≤ 0.05, **Table S1**)  Table S1. TEMo RNA Seq Data and Signature, Related to Figure 1
Genes (475): NFAT5, MINDY1, MAP3K2, SCD, QSOX1, BCAR3, TUBA8, FASTKD1, ITGA2, PPARGC1B, CCDC92, AFG2A, MOB1B, UGGT2, KRCC1, COTL1, LOXL4, IKBIP, ZSCAN21, RAI1, USP40, SHOC1, FAR2, MTFMT, MYC, TSEN2, DYNC2I1, ABCC3, SLC35A1, POC5, TFEC, CYP1B1, MRPL17, GATAD1, ZNF526, CLEC4A, TXNL4B, DOK1, DNM2, DEXI, FARS2, TMEM71, HVCN1, MANEA, NTAQ1, GTF3C3, RFTN2, GAPT, ITGB3BP, ZNF449, ALG6, B4GALT5, PDCD11, TMPO, ATP10D, SELPLG, MUL1, AP5M1, PMP22, CWC22, GPR139, HIGD1A, UTP4, PMEPA1, NHSL2, PAQR8, TAF1A, CD1C, CD109, ZNF718, KCNQ4, GPNMB, EFCAB13, CEP78, APLF, METTL25B, TASOR, DDO, SLC35B4, SNRNP27, ARID3B, REEP5, DPY19L3, SLC33A1, SCRN3, FLT4, EDEM3, BCAS3, ZNF705A, CFDP1, NIPAL3, RUNDC3B, ARMC2, FAM114A2, TBCEL, GATAD2A, MTNAP1, HAL, STYX, ZFPM1, PLD1, L1CAM, TLE3, SIRAL1, ZNF577, PIK3R5, TLR5, FAM149B1, SMC2, VPS35L, PATL2, RUSF1, SKA2, ZNF569, ERICH1, RASSF4, UQCRQ, HERC2, MN1, OLR1, L2HGDH, POLI, MANF, PACC1, EIPR1, PPME1, CD1D, WDR73, GIMAP7, HK2, VCF2, ABCA1, DGLUCY, SPATA1, GNA13, INTS7, SCRG1, CZIB, RNF175, LCP2, GANC, STOML2, CTNNB1, DPAGT1, NSUN6, HDHD2, EARS2, LRRC8D, ARHGEF10L, ANKRD40, PARP9, DRC9, CETN3, HIF1A, SERPINI2, SLC25A43, ZSCAN12, COA4, ZNF337, FAM111A, HPCAL1, ZNF546, FAM171B, ARL13B, MYO9A, CXCL8, GALNT6, RNF113A, POP5, ZNF397, SDC2, METTL15, TANGO2, VOPP1, RSPH3, SMAD1, PRMT6, LDAF1, OSBP2, WDR13, ELF4, CD82, SPMIP4, PRKAG2, LY96, ST6GAL1, FRMD3, SDAD1, TATDN3, TYMP, SEMA4B, SIRT5, VSIG4, MRPL42, ABHD18, NUDT16, FIRRM, CDAN1, TMEM128, DHX32, REXO2, GNPDA1, KATNBL1, OSTM1, SEMA3C, ZNF852, UBE2O, CDCA7L, SETDB2, PPCS, TRIM16, XPO1, PDCD1LG2, NUDT7, LMNB1, ABCE1, WDR55, GCNA, AMMECR1L, RIGI, IMP3, TMTC1, ECHDC1, HOMEZ, ESD, PEPD, GOT1, DCK, MTRF1, GSAP, MYBPHL, PPID, GATB, FANCF, METTL8, PDE1C, SLC30A6, ZNF195, ZNF606, FAXDC2, PHYKPL, PIGV, ZNF573, ATOH8, TCHP, TNS1, TRIO, PRRC1, POLR1B, CASP8AP2, ZNF780B, PIP4K2B, NUP42, KCNMB4, BTN2A2, TMEM126A, MTX2, TTC27, CHRNB2, NOPCHAP1, RAPGEF1, PLA2G7, FAM120AOS, EEIG2, SYNJ2BP-COX16, APOL2, NAALAD2, MAP3K10, UBAP1, ZNF140, AGPAT5, PDIK1L, SLC15A2, ZNF805, ZNF808, SAMD9L, APEH, CIP2A, COQ4, VSTM1, KBTBD7, PALB2, IRAK2, STK24, PTCD3, ZNF302, LCMT2, YES1, SRCAP, CASP6, DHRS3, ZNF202, ADCY7, STAMBP, GPATCH1, PDHA1, SETD6, ASB13, FBXL4, KLHL8, TMEM185B, MRPL57, PLEKHA8, RASGRP3, WDR83, C21orf91, HIKESHI, CRYBG3, ANO9, TRIM5, RBCK1, ALKBH8, ZNF493, SUOX, PAPPA, ERI2, ARMC10, DARS2, GTF3C5, IAH1, PGGT1B, BANF1, IRF3, SLC40A1, AIG1, BACE1, PROX2, CPOX, PIP4P2, MSRB2, DOP1B, TACC1, HACE1, EAF2, CERK, POFUT1, RFXAP, ZBTB37, NPL, DENND2D, FRAT1, DNAJC19, HLA-DOA, KBTBD3, ZDHHC24, SPRN, WDR77, EIF2B1, ZDHHC13, G6PC3, CCRL2, PEX1, DSE, ARL11, TNFSF10, ZNF185, JARID2, ZBTB6, SEMA6B, PDHX, KIAA0040, ZNF354A, ZFAND6, ANKRD27, CALML4, CD180, ANKS3, TRUB2, FARP2, BHLHE40, MBOAT2, ERVH48-1, MRTO4, DFFA, ZNF200, ALKBH3, ZNF461, DHFR2, LYRM7, FGGY, FLACC1, SLC60A2, DCAF11, KIFC3, FAHD1, SLF1, PFAS, C9orf40, KCNA3, PRR4, COPG2, CX3CR1, NAGA, ABHD10, SPI1, VPS50, TAMM41, ABCC5, C1GALT1C1, GLCE, PRDM10, DESI1, NINJ2, VAV2, ZNF347, AGO2, KCNG2, PAN2, ZBED11, CEP83, NDUFS1, GPATCH11, MAPDA, HMGCL, ENG, DIXDC1, ZNF304, IL27RA, FOXK2, CCDC170, POT1, TMEM222, CCDC200, RIMOC1, ZNF76, UQCC1, TYSND1, SSBP3, TRMT13, PLEKHA2, NT5DC1, IPMK, LOXL3, COX10, FANCC, KLHDC1, GNA12, NOMO1, EML2, MTERF2, CERS5, GIMAP6, LSM5, GIMAP4, TIMMDC1, UQCC5, WDR5, RXFP2, ATP7A, SLC22A16, KAT5, EXO5, TPRKB, RELT, BTN3A2, NLN, ZC2HC1C, MAMLD1, SLC25A20, MTERF4, PTK2B, C1QBP, GDAP1, TMEM69, APBB3, NCOR2, TSLIG3B, ALPK1, MMS19, ZNF440, SLC7A5, TMEM218, VWA8, SPRYD4, TBPL1

Column: mmc2.xlsx-17_gene_signature_TEMo-Unnamed_1
Caption: compared with Mo (543 upregulated and 322 downregulated; false discovery rate [FDR] ≤ 0.05, **Table S1**)  Table S1. TEMo RNA Seq Data and Signature, Related to Figure 1
Genes (17): ID2, ZNF680, RB1CC1, ZNF366, ARHGAP21, SIRPB2, TGFB1, DUT, TMPO, NEURL1, RTF1, JAML, CIRSR, FAM107B, FKBP5, NFE2L1, LIN7C

Column: mmc2.xlsx-17_gene_signature_TEMo-Unnamed_2
Caption: compared with Mo (543 upregulated and 322 downregulated; false discovery rate [FDR] ≤ 0.05, **Table S1**)  Table S1. TEMo RNA Seq Data and Signature, Related to Figure 1
Genes (16): DUT, RB1CC1, ZNF680, LIN7C, SIRPB2, ARHGAP21, TGFB1, NEURL1, JAML, ZNF366, NFE2L1, FKBP5, TMPO, RTF1, ID2, CIRSR

Column: mmc6.xlsx-qPCR_Array_cytokines_receptors-Unnamed_1
Caption: upregulated pro-inflammatory genes in PMA-THP1 cells incubated with MDA-MB-231 and MDA-MB-468 CM (Figures 5A–5C; **Table S5**)  Table S5. Survival Analysis CCL8 and qPCR Data, Related to Figure 5
Genes (89): IL10RA, IL17F, IL17A, TNFSF13, CX3CR1, CXCL5, CCL11, CCL17, CCR3, IL10RB, IL1B, TNFSF11, IL21, CCL7, CCL24, IL5RA, CXCL12, CCR5, ACTB, CXCL9, CCL2, CXCL10, LTB, IL1RN, CXCL1, TNFSF13B, SPP1, IL15, TNFSF4, CXCR2, IL16, NAMPT, CCL5, IL7, BMP2, IFNG, TNFSF10, CXCL3, IL5, CCL3, IL33, CX3CL1, CCR6, LTA, IL1R1, IL9, IL17C, MIF, CXCL8, CCL4, CCL20, CCL15, HPRT1, CCL8, TNFRSF11B, CSF2, CXCL13, CSF3, IL3, AIMP1, GAPDH, CXCL6, IL13, CCL16, CCR1, CCR4, IL9R, CCL23, CCL13, VEGFA, CCL1, OSM, CXCL11, RPLP0, IL1A, IL27, CCR8, CSF1, CD40LG, C5, CXCL2, CCL22, CCR2, TNF, CXCR1, B2M, CCL26, IFNA2, FASLG

Column: mmc6.xlsx-qPCR_Array_breast_cancer-Unnamed_1
Caption: upregulated pro-inflammatory genes in PMA-THP1 cells incubated with MDA-MB-231 and MDA-MB-468 CM (Figures 5A–5C; **Table S5**)  Table S5. Survival Analysis CCL8 and qPCR Data, Related to Figure 5
Genes (89): SRC, KRT5, PTGS2, B2M, RB1, BCL2, ADAM23, CDH13, ACTB, SNAI2, MKI67, PLAU, IGFBP3, IGF1, PYCARD, SFN, CDK2, MMP9, MAPK8, ID1, APC, ERBB2, BRCA1, ATM, TFF3, RARB, CCNA1, CDH1, HPRT1, KRT8, EGF, SFRP1, MLH1, RPLP0, CCNE1, BAD, MGMT, NME1, SLIT2, BRCA2, CDKN1C, MAPK1, THBS1, CST6, MMP2, TWIST1, CTSD, MUC1, TP53, SERPINE1, NR3C1, CDKN1A, GLI1, VEGFA, FOXA1, ESR2, HIC1, MAPK3, TGFB1, PTEN, CDKN2A, GSTP1, BIRC5, MYC, CCND2, PGR, GAPDH, IGF1R, CSF1, TP73, GRB7, SLC39A6, ABCG2, AKT1, EGFR, GATA3, CCND1, KRT18, PRDM2, RASSF1, ABCB1, NOTCH1, ESR1, KRT19, AR, XBP1, IL6, CTNNB1, JUN

Column: mmc6.xlsx-qPCR_Array_tumor_metastasis-Unnamed_1
Caption: upregulated pro-inflammatory genes in PMA-THP1 cells incubated with MDA-MB-231 and MDA-MB-468 CM (Figures 5A–5C; **Table S5**)  Table S5. Survival Analysis CCL8 and qPCR Data, Related to Figure 5
Genes (89): NME1, ACTB, ITGA7, SSTR2, MTSS1, MMP3, TP53, SERPINE1, MDM2, FGFR4, COL4A2, CDH6, CTNNA1, TNFSF10, TRPM1, BRMS1, MGAT5, MMP9, CHD4, B2M, FLT4, MCAM, IL18, RB1, GAPDH, SET, SYK, CDH1, MTA1, HPRT1, EWSR1, MYCL, TIMP3, CDH11, TCF20, HRAS, NR4A3, CDKN2A, CXCR2, EPHB2, HGF, IL1B, CCL7, MYC, HPSE, FXYD5, PNN, MMP2, MMP13, APC, GNRH1, TIMP2, SRC, FN1, KISS1, CTSL, VEGFA, TGFB1, MMP7, MMP10, MET, CTBP1, CXCL12, CD82, ETV4, TSHR, PLAUR, KRAS, FAT1, ITGB3, RPSA, CXCR4, DENR, RORB, METAP2, CD44, CTSK, IGF1, HTATIP2, MMP11, SMAD2, TIMP4, NF2, NME4, KISS1R, SMAD4, RPLP0, PTEN, CST7

Column: mmc4.xlsx-Immune_metagene_list-Unnamed_1
Caption: other immune cell types (Tamborero et al., 2018), or those expressed by cancer cells (**Table S3**)  Table S3. TAM Meta Gene Signature, Related to Figure 3
Genes (392): TRAPPC9, KLHL7, MS4A4A, RPS24, GZMH, PREP, MNDA, CYBB, CXCL13, PPARG, CD3G, IFT38, SULT1C2, AQP3, GZMA, CCR3, SCN3A, PASK, SGMS1, HPGDS, ME1, BACH2, COCH, VASH1, CTSK, NFATC4, USP9Y, FDX1, SCARB2, CCR2, GM2A, GPT2, GTF3C1, BCAT1, SYNJ1, NAP1L4, FYB1, POMT1, CTSG, GATA2, H4C12, KIT, SLC7A10, TRAF3IP3, FCAR, ACACB, STX16, MPPED1, PTGS1, LDLRAD4, CXCL5, CR2, BST1, PNOC, GZMB, PTRH2, LILRB2, GLDC, TSHR, SLC7A8, KIR3DL1, PCOLCE2, MMP12, CD8A, CYSLTR2, MEFV, C1GALT1C1, GPC4, IL10RB, EWSR1, MLPH, PHC3, FPR2, CHI3L2, KIR3DL2, SEC24C, ALPL, MS4A2, POLR2J2, BLVRB, NEFL, PLEK, IGL, SIRPG, KLRF1, PCNX1, CPA3, PDCD1, ATF7IP, ITM2A, OSBPL10, CH25H, NKG7, RCOR3, TOX, CLEC10A, MYO15B, ADRM1, PTGDR2, IL2RB, LRRC42, CCR9, PTGDS, TXK, GNG7, CREBZF, CEP68, SRSF10, MME, SLC18A2, CCL7, KCNK5, MUC3B, GUCA1A, IDO1, CARD9, SLC25A37, KLF12, CCL1, SLC25A12, CD72, AKT3, KCNJ15, FADD, QRSL1, BTN3A2, ST8SIA1, FOXJ1, TIMM8A, UBE2L3, ATG7, H1-2, TPSB2, REPS1, CXCR5, GZMK, HEY1, CYLD, SMAD1, KLRD1, B3GAT1, CDC14A, CD163, LMAN2L, TIMM13, TECPR2, KRT80, CREB5, KLRK1, CCL3L1, CALB2, CDK5, CRISPLD2, MAP3K1, GSTT1, YME1L1, RPP38, CSF1R, TIPARP, SIGLEC6, DCSTAMP, CD1A, MEF2C, SPON2, MADD, FZD2, CLC, RPA1, LGALS1, CD93, CAT, OAS3, SLC24A3, LMNB1, NUDT9, MRC1, CD36, RPS7, CHI3L1, CD28, AHSA1, RRAD, ITGA4, RNASE2, FCRL2, CHGB, F13A1, CD33, DUSP2, MRTFB, PDXK, TNFRSF17, KIR3DL3, CLEC5A, CD1C, CSE1L, KIR2DS5, SIGIRR, PELO, ZBTB16, LCK, APBA2, CD3E, TCL1A, CD19, MGAM, MS4A6A, BATF, SLC15A2, HPSE, CD101, LAMC1, ASF1A, MAF, DOCK9, KIR2DL3, MYO6, TAL1, PRG2, G0S2, SLC7A6, PHF10, THBS1, FAM111A, ADCYAP1, RORA, ATM, ACP5, GALC, CEACAM3, TBC1D5, CCL18, GNLY, ANP32B, SLC22A4, MPO, ADGRE1, AQP9, EZR, THBS4, CETN3, APOE, MAPK7, ATF2, GDPD5, S1PR5, KBTBD11, CASP8, EPN2, SH3TC1, RRP12, IL21R, DUSP4, SCG2, ABCG2, MPZL1, SIGLEC5, ZAP70, TRMO, CCL13, STAB1, CXCR2, CD209, HDC, MSR1, NFATC3, THADA, PRSS23, MINPP1, ZNF764, ICOS, SCG5, KCNH2, FRYL, FOXP1, IL5RA, BCL11A, STK39, HLA-DQA1, HES1, BLNK, TKTL1, KLRB1, CD3D, HNRNPH1, CD68, PPM1H, PCM1, FABP4, KIR2DS1, CCT6B, CTNS, FPR1, FABP5, TACSTD2, NR0B1, BORA, KIR2DS2, TRA, CSF3R, MARCHF6, DDX50, CEACAM8, FN1, GEMIN6, LTK, ANOS1, PDE4B, SIAH1, COL8A2, ICA1, FABP1, MS4A1, KIR3DS1, PIK3IP1, CARD8, SPIB, LRBA, SNRPN, MAOB, LPCAT4, L1CAM, TPSAB1, CD69, C1orf54, EBI3, DTNB, CMA1, CD84, ELANE, DNASE2B, ST8SIA4, CYP4F3, HLA-DOB, CHIT1, RAI14, SYT17, LAMP3, BLK, PTPN13, CD1B, DYSF, MFAP3L, TNFRSF10C, HS3ST2, ABCC4, XCL1, APOL3, TGIF1, HRH4, CD1E, LCORL, SMPD3, PSPC1, SLC26A6, KMT2A, FLI1, FCGR3B, RPS9, LRP1, CD37, S100A12, ST3GAL1, VWA5A, MARCO, HPGD, COLEC12, PTGIR, TBCD, NUP107, ABCB4, DBNL, ELAPOR1, MPL, PLA2G6, FOXP3, GOLGA8A, MICAL3, ABHD2, PPP2R5C, DDX17, CTSW, RUNX3, EMP1, CDK5R1, INPP4B, RAP1GAP, PMEPA1, LIPA, MYO7A, PVALB, MAGEH1

Column: mmc4.xlsx-TAM_metagene_list-Table_S3_related_to_Figure_3
Caption: other immune cell types (Tamborero et al., 2018), or those expressed by cancer cells (**Table S3**)  Table S3. TAM Meta Gene Signature, Related to Figure 3
Genes (36): HCST, FGD2, AIF1, CCL4, SIGLEC1, PSMB9, TNFAIP3, TLR7, VSIG4, C1QB, LAP3, ITGB2, GBP5, CCL3, LAIR1, LILRB4, CLEC7A, GBP4, PLTP, C1QA, GBP1, LST1, HLA-DOA, C1QC, CCL8, FOLR2, DOK2, CD40, CD83, GIMAP6, VAV1, IRF8, CD4, FCN1, TCN2, CCL2

Column: mmc4.xlsx-Macrophage_metagene_list-Unnamed_1
Caption: other immune cell types (Tamborero et al., 2018), or those expressed by cancer cells (**Table S3**)  Table S3. TAM Meta Gene Signature, Related to Figure 3
Genes (33): ATG7, EMP1, CLEC5A, ANOS1, MSR1, COLEC12, CCL7, GPC4, CTSK, PCOLCE2, CD68, RAI14, CXCL5, FDX1, SGMS1, FN1, DNASE2B, SCG5, CD163, SCARB2, CHIT1, MS4A4A, CD84, GM2A, COL8A2, CHI3L1, APOE, SULT1C2, PTGDS, CYBB, MARCO, ME1, BCAT1

Column: mmc5.xlsx-Human_Cytokine_array_raw_data-Table_S4_related_to_Figure_4
Caption: analysis showed that SIGLEC1 high expression was significantly associated with shorter DSS (Figure 4B; **Table S4**)  Table S4. Survival Analysis SIGLEC1, Related to Figure 4
Genes (19): CCL5, IL10, EGF, CSF3, IL4, IL13, CCL2, IL6, IL2, SERPINE1, KITLG, PIGF, IGF1, CSF2, CXCL8, CCL3, CXCL10, IL17A, VEGFA

Column: mmc3.xlsx-DEG_Br_TAM_vs_BR_RM-Table_S2_related_to_Figure_2
Caption: DEGs in Br-TAM compared with Br-RM (1,301 upregulated and 572 downregulated; FDR ≤ 0.05, **Table S2**)  Table S2. TAM RNA Seq Data, Related to Figure 2
Genes (1467): TTF1, ISG20L2, ZNF668, PELI3, GATM, JMY, SKIL, GADD45B, TACR2, CIBAR1, ZDHHC2, MGAM, CD84, TAMM41, C2orf66, TTC7B, POLQ, CCDC66, TPRG1, SMAP1, APLP1, DDX18, NADK2, NR4A2, MASTL, TSC22D2, ZNF594, CRACR2A, CPLX2, CAV1, SLC7A11, PTPN22, RBM4, LGALS9, ENPP2, IL17RB, SLC39A11, ATP6V0D1, H2AC6, ATP2C1, ABTB2, ARPIN-AP3S2, SEL1L3, FCN1, ZNF746, PRKG1, KPNA2, LRRC23, DNAH17, KDM6B, ITGAD, PROK2, SLC24A1, SMIM12, MOCS1, DENND5B, MMP19, EMC1, RGCC, ASRGL1, CCDC170, ACAT2, CDH13, CHORDC1, BTK, CCM2, SLC25A19, SFXN5, CLEC9A, ADGRL1, CD247, SPACDR, MFSD2A, ASTE1, ADAMTS9, RALGDS, BTBD19, TNFAIP3, CXCL1, C3, TMEM68, GTPBP10, NFKBIA, STC1, MTERF3, PIK3R3, FCGR2A, NR4A1, KCTD12, IL2RA, MCC, VPS37B, KLF6, SPTBN4, CDK1, ZNF347, CA2, TRAM2, CHST1, PRNP, FFAR2, ITGAL, UMAD1, ZFP37, SHCBP1, HLA-C, SAMD12, SYT11, TINAGL1, CORO2A, EEF2K, ELAVL4, APOD, GLYAT, LIMS1, KCNK1, EVL, EOLA1, LRRC43, CKS2, SYTL2, PRR16, ABCE1, PPM1H, TKFC, IL1A, ACTB, TRPM2, KPTN, QPCT, SELPLG, TNFRSF9, IER5, TOMM34, LRP5, IGF1R, EFHD2, ZNF704, CYP1B1, ETV5, C8orf88, IL18BP, HHAT, FXYD5, PMVK, MS4A6A, UBA7, RASA2, PFAS, ABI3, BST2, ARL11, NSL1, NUDCD3, ARL5B, CX3CL1, TTLL10, PTTG1, NLGN2, PTGS2, CISH, CDK4, RANBP3L, CCDC7, PTPN21, SLC1A1, SPATA7, ARHGDIB, GARRE1, LMNB1, PITPNM2, SAMD9L, CSF3R, PSAP, JAM2, CENPF, MGST1, TCP11L2, FN1, RASGEF1B, FAM135A, LEO1, SLC25A44, HSPA1A, JAK3, NAPA, FUOM, TLR7, CACNG4, SERPINE3, PGCKA1, ARHGAP32, ENTPD6, KCTD1, AHRR, MCM2, TMEM44, PCTP, TNFSF15, RAMP1, TCF4, TCF7L1, IL1RN, LSMEM1, FZD6, ADRB2, ATG101, DNAH2, CLDN5, SLC6A3, UBB, RAB27A, GIMAP4, SYAP1, NFIB, CCL8, TARS3, YPEL3, TRIM23, PLAG1, STAT1, SDC3, COL4A1, LDLRAP1, PPARGC1B, CACNA1D, ZNF790, PTPN7, PRKAR1B, FLT1, P2RX7, DOCK9, TENM4, PRADC1, RAD54L, CERKL, PMAIP1, IMMP2L, TGDS, PDE4D, CCDC68, SLC12A9, COL21A1, ZNF365, CMC1, SMARCA1, DLEU7, RFTN2, CTSO, SHANK3, ULBP1, HSPB1, POPDC2, BET1, LPAR5, PELI2, CLDN1, SERTAD1, GLMN, MYCT1, GLRA1, DNTTIP2, GRIA4, TRIM69, EXTL3, ORC6, TRIT1, COQ7, ZNF235, BANK1, CAMK1G, ANLN, GCH1, SAMHD1, SEC22A, RRM2, INSIG1, ADAMTS4, PTPN4, MX1, HRH1, TMC8, BAIAP2, AKAP10, CDC6, MRPS7, AIM2, NSUN7, NOTCH3, DNASE2, IFI27, RNASE2, IL6, ASB2, ADGRB3, TTC27, SPP1, SLC20A1, VIM, PMP22, MARVELD1, PPIL6, NRIP3, MRPL39, KIAA0753, VARS1, DBI, VWA8, SORCS2, TLR3, FAM193B, DYRK4, BCL2L2-PABPN1, CTSD, PSMB7, APOE, ESYT3, CA1, TMEM47, BAG3, APOBR, ZNF165, DDX21, ERN1, MARCHF2, ASPM, ACVR2B, CADM1, PPIC, ATP7B, GBP4, CACYBP, KIT, EZH2, IL1B, NHERF1, TPM3, CD81, ATF6, CCDC175, RECK, ZNF777, GTPBP1, THOC6, BEND3, ELOVL5, KIF27, STX11, RAB26, ZFP1, TJP1, BEND7, ZNF630, GJA1, MEP1A, HLA-DPB1, NELFA, MTHFD2, TRIB1, CKAP2L, MPDZ, LMTK1, CRABP2, SVIP, PRDX1, HLA-F, FSCN1, EFEMP1, COX20, ARHGAP29, ZNF224, THBS1, DTWD1, HBEGF, LITAF, IRF8, KCNN4, POLR1E, PDE10A, PTGS1, EPSTI1, ZNF160, LIFR, SYNPO2, GULP1, ZNF292, PHKA1, ADA, ANKRD22, IQCH, SH3BGRL2, CD74, CFAP97D1, EXD3, HPCA, PPA1, PSMB10, SNAP47, PRUNE2, AGAP3, CALN1, EIF2AK3, SERINC5, KLF10, ERI2, EIF2AK2, PPP1R36, AIF1, STAB1, ADCY6, ING5, PTPN14, GFPT2, WASHC2A, PATL2, H4C8, ST8SIA5, NAGA, LILRB1, AHCY, FHAD1, TRIM14, CYCS, ATG4C, SUPV3L1, CPSF3, CHAF1A, ROGDI, SLC15A3, NCS1, DENND2D, PLEKHA8, LRRC8D, SERPINB1, SDS, IBA57, PTPN6, SLC29A3, MMP2, TNFRSF14, ITGB2, MYLK, RHCG, TAF4B, BMPER, GLT8D1, ATG9A, IQCN, MED29, EPS8, TNF, ARSI, PLEKHA6, KLHL26, RASSF4, ABCG1, PLTP, HLA-DMB, ZNF331, GPR132, ACOD1, SEMA4A, ZNF43, LSP1, P2RY6, VMO1, NOSTRIN, LOXL3, SSBP2, PRPS2, CLEC1A, LRGUK, PDLIM7, BCAS2, GIMAP5, TET2, FHIP1B, SGK1, PIF1, ZDHHC13, SAV1, MMP9, NFATC1, NEURL1, FOS, ZNF680, ANOS1, GMCL1, CREM, DDX60, TRPV2, TULP3, MYRIP, YTHDC2, AUH, MRPL18, DNM3, NFKBIE, KYAT3, IGFBP3, OLFML3, GCNT1, MYADM, PSTPIP2, TNFSF14, KIF4A, TTC21A, SLC3A1, MYOF, UROS, EZR, EIF4E, BORCS5, ADGRL4, MACC1, HLA-DOA, TMEM178A, SEMA3C, CAPG, PHF21A, C1QC, DNAJA1, UCP2, TNC, SELENOK, ZNF507, CDCA7L, ZNF234, ID2, HSPA1B, JUND, METTL1, LBH, CYSLTR1, FOLR2, RILPL2, ART3, APOLD1, ISG15, NEK1, SDK1, SLC9A1, RUNX1T1, UFSP2, ABL2, KLF5, STEAP3, AMN1, CGRRF1, ZFP90, PLA2G6, RFC3, IFI6, SERINC2, CSGALNACT1, AKNAD1, GNL3, BACE2, ADAM12, ILDR1, CALD1, IL4I1, ZNF232, ZNG1C, TRPV4, CDC37, AKR1A1, SERPINA1, RUNX2, ABCA9, RNF139, CDK17, ALG13, SLC10A1, NTSR1, ALPK3, TMEM116, IRF4, SNX13, DNAJB6, PARD3, ELOVL7, REC8, FRMD4B, EGR2, SLC25A29, INSR, BMERB1, CDC42EP3, RARA, DTX3L, IFI44L, TRABD2B, LILRB2, OPA3, BRAT1, SCPEP1, NXT2, LPAR3, IFI35, UAP1, CEP72, GSTO2, CD1C, ATP1B1, RNF166, HCAR1, ZNF721, POU6F1, ASTL, CHLSN, SKIC8, KIF14, EGR3, DLGAP2, BAMBI, ITGB7, LAG3, JUN, SLC9B1, RUNDC1, TARBP1, SLC35B2, LYPD3, PHKB, F8, CCR2, CBX7, TNIP3, CENPW, LIN9, LCMT1, PLEK, THRB, MET, RNF213, NECTIN4, AVIL, PSMB9, OR5B21, SIGLEC10, KATNBL1, ZSCAN30, ARL4D, ABLIM2, RCC2, NCKAP5L, PUS10, FBP1, LONRF3, DAND5, CTSH, MX2, DCN, ZFAND2A, NME7, SNX8, RAPGEF4, LAMB3, KLHL15, RASA3, STYK1, DIXDC1, FGD2, USP36, SCIN, SLC2A3, IL7, MREG, IMPA2, BLNK, TRPC5, PPP1R15A, MTHFS, CFAP70, PHLDB1, ACOT13, CRYBG3, DYNLT2, TAF7L, TMEM217, MPDU1, SLC25A45, DNASE1, ACP3, CCDC138, ZNF282, OTUD7A, MKI67, LSAMP, SIGLEC1, MYO7A, LYSMD2, IL12RB2, NPHS1, HSPA9, MYLIP, IL15RA, KCNAB1, IDH1, HEMGN, TMCO2, NSUN3, JOSD1, ANXA2, LY6E, ABCA6, EGR1, ADNP2, TGFBR3, LAIR1, CAV2, LEKR1, DHRS3, PIBF1, MAFF, MAPK13, MIF4GD, PDK4, ATP1B3, SPMIP2, TRIM59, GIMAP6, EPHB2, ADAT2, ACOT7, NCKAP1, ZNF618, TBL1X, IL1R1, KBTBD3, ENSA, ITGA7, STX1B, ITGB5, CYB561, CDH11, CHRNA7, ZFP3, PHLDB3, CTSC, HEBP2, ITGA2, APOL6, MIA2, GRN, TTC28, MRPL24, ZBTB10, ZNF567, PPP1R3F, PBX1, ANKRD13C, IL24, FRRS1, ILF3, AKT3, SDC2, ACP2, SLC16A7, SPRED1, DCUN1D4, LIPA, RUVBL1, ENOX1, RAB23, LTBP2, IL18R1, NTRK3, VASH1, HSP90AB1, KREMEN1, VSIG4, HSPE1-MOB4, HFE, IFITM10, DENND5A, ERCC1, RYK, GBP1, BCL2A1, ATL1, CA3, ACTG1, PLAUR, CSRNP1, GREB1, HSPH1, PLK2, TMEM132A, ADGRE5, TMEM119, COXFA4L3, COL28A1, TULP2, CALM1, SERPING1, ADCY7, SCUBE2, SNORC, CH25H, EFHC1, TREH, SLC22A1, COMT, AGAP1, HS3ST3B1, AHSA1, ENC1, DOK2, MRO, PPM1M, ABCB4, VIL1, NFE2L3, SLC25A27, TRNP1, NCR3LG1, PHACTR1, BOLA3, MAP2K6, NEXMIF, METTL4, CCND2, DPH7, NFKB1, CADM4, GLIS1, TTC9, NEURL3, FHL1, HACD1, AUTS2, DHDH, PLEKHA1, HSPA1L, ZNF852, TCP1, MELTF, ANKRD34B, PRAM1, L3MBTL1, TTLL4, CDKL2, RGS19, SEPTIN3, KALRN, TNFRSF10C, KLF4, SYBU, TOMM22, IRF1, ATP8B1, ESR1, TCOF1, RGS10, RMI2, KLHL7, MIMS1, ARID5A, SLC35E3, DUSP2, CHRNA6, SPATA1, ENGASE, POGLUT3, LMOD3, HOMER2, ERO1B, RAD51AP1, ACOT11, NACC2, APEX1, ZNF134, HOMER1, LCA5, CR1, SPTBN5, RPL36A, CD4, CTSB, TFDP2, NEDD4, RGS13, UBE2L6, SLC67A1, FAM20A, CD70, CEP152, ST6GALNAC2, CD69, ERCC8, TREM2, HPGDS, ALDH2, STARD8, ATP1B2, ZNF219, GLDN, CCND1, NABP1, MPND, MTUS1, MAGI1, VAMP8, KLF13, CHMP6, CCRL2, RIPOR3, SHOC1, SGPP2, XRRA1, ZDHHC15, NBEAL2, C1QB, TBX18, MICU3, OAT, ATIC, HSPA8, SECTM1, HIP1R, APOC1, AOAH, IL18RAP, CCDC110, HIVEP3, ZNF345, PLCB1, PYCARD, CHIT1, KLHL2, MCTP1, ZC3HAV1, LDHC, RMDN3, CSF1, KCNT2, MCOLN2, SLC8A2, TMEM273, SAP18, IDI1, LGALS1, NPHP3, CD209, KIFBP, G6PC3, ALOX5, RPS6KA2, XAF1, CADPS2, GLS, NAALAD2, TFDP1, MCM4, LAP3, MRPS9, NUFIP1, CCNB2, NR4A3, CRELD2, PDZD11, WARS1, AGPAT4, POLI, RDH13, ZNF248, NIBAN1, SLC27A3, FCMR, CD300LB, SLC28A1, PTAFR, CALR, ETV3, MAPRE2, HK3, HES1, SLC7A7, SECISBP2, GZF1, DPYS, GUCA1B, LRRN2, CDS1, SGMS2, NAA38, ZNF329, BEX4, HMOX2, OLR1, GDF11, L3MBTL3, WASF1, PRMT9, TRAF1, IGSF11, RUFY4, QTRT1, RPH3AL, SLCO2B1, PLA1A, KBTBD8, HSDL2, APOBEC3G, STING1, DNAL1, PAK1, LIMK1, FBXL7, YPEL5, CST3, TMEM184C, TPRA1, HLA-B, PTPRK, MYOM1, CD226, TMEM260, HBG2, HABP4, BTN3A1, KYAT1, OXSM, LGMN, TBX15, RESF1, ERCC3, DIAPH3, RAB3IP, CLMP, NMNAT3, SNAI1, RGS16, PPT1, LMNA, SPIB, ABLIM1, ARMC9, SCFD2, CTSZ, SERPINB9, CD40, RSAD2, UIMC1, SCLT1, MTHFD2L, PHYH, FGF18, TRMO, RRP12, PSMA1, CMTM8, TNFAIP2, NLRC5, KDR, ADAMTS3, RANBP2, LAMA4, RALGAPA1, NUP210L, FLT3, PGM5, PFKFB2, ATF3, KCNQ4, LAT2, PSME1, PEX11G, ZNF169, ZNF577, ZNF606, RNFT2, HAPLN3, GRIK1, ZNF227, CTC1, BCL6B, SLC9B2, ICAM1, APOL1, CSF2RB, CR1L, AK9, MNDA, CD99L2, EDAR, LPAR1, NFXL1, IL12RB1, HSD3B7, FOXRED2, SNX20, SLAMF8, DNAJA4, LY86, SLC39A12, SMG5, TNRC6A, CUZD1, STEAP2, GALNT6, BRIP1, LILRB4, NOD2, ADGRE1, PPP2R5C, SMAD7, MRNIP, RIGI, ZDBF2, CDIN1, FHL3, DSE, PDE3B, PNLDC1, RCAN2, BCL11A, ZNF230, SEC61A2, ADA2, BCO2, CMPK2, FCGR3A, DENND4A, LRMDA, CCL20, CFAP36, GPR161, SUN2, MCF2L2, WDR19, TRABD, SMAD6, CD22, ADAP2, FBN2, CCNB1, ARL17B, PPARG, DNAJB1, SRA1, NKRF, SPDYA, GSTM4, DPH1, CD180, BUB1B, MYBPC2, BMP8A, IRF2, GIPC1, PSD, PAQR6, NRARP, HMMR, CXCL2, BCL6, CNGB1, NAV1, ZNF208, ZNF337, IGF2, PRCP, OASL, TTBK2, DGKG, URGCP, ZNF555, TGFB1, PLCXD3, LRRC25, PDE9A, CBLB, CD83, SYTL4, HIPK2, MAN2B1, ZNF397, SLC8B1, PRSS12, PDE4A, SERPINF1, ZNF804A, DNALI1, IER2, DEF6, PLA2R1, TUBE1, CAMK1D, BCL3, NEU1, HPSE, STIP1, UBAP2L, TPX2, CD274, FAM20B, FAM110B, EMILIN2, ZNF346, TMEM52B, TTLL7, UNC119B, MEPE, WASF3, ZNF83, CCL2, CFAP96, WWC3, BUB1, SPAG9, PMEPA1, LHFPL3, GNGT2, FAM216A, PSME2, ZNF766, PLEKHH2, SOX7, ADD3, LGALS3BP, TCN2, CTSA, PMS1, HAUS8, NKD1, DYNLT4, NFKBIZ, EZH1, ATE1, SPATC1, APLF, PLEKHN1, ZNF423, POLE2, DGCR2, HOXD3, NEK6, RGS18, F13A1, SLC35D2, DTL, ITGB8, GAA, NSUN6, PRX, C1QA, ATP10A, KLHL22, PLBD1, SIK1, NOS3, EDEM1, DEDD2, TMEM37, EOLA2, TOP6BL, PTBP2, TMTC4, BTN3A2, MAP2K3, LEPR, MAP3K2, TOR3A, SLC60A1, SCARF1, PGBD2, MAPK8IP3, RORA, FZD5, ZNF875, GPNMB, CORO1A, ARL4A, TANC1, MECOM, PARP10, TNRC6C, GADD45G, WWTR1, ADGRE2, GBX1, TMEM150B, EBF4, GAL3ST4, GALNT11, MYOM2, LSS, FEZ2, ARHGAP31, FKBP4, TIMM50, SEMA6D, ARHGAP6, HOOK2, YTHDF3, TOP2A, HCST, HSP90AA1, SEMA5A, SLC23A3, ITIH2, ZC3H12A, SAXO1, MCL1, RGS6, GBP5, NAIP, HS3ST1, FFAR3, FAM124A, LST1, TNFRSF8, ZNF701, SCMH1, ALAS1, PLD4, ITGAM, CLEC7A, FBXO36, NOL6, PXDNL, HSD17B13, GMPR, C19orf38, PPIF, SLC39A8, TTC23, GM2A, FAM174C, CXCL13, TENT5C, IER3, CHI3L1, TDRD9, RAD51, ADPRH, CCT4, BTG2, KCNG2, CCDC149, STIL, CPED1, DGKE, SLC7A5, POLR1F, FAM151B, PARP9, IAH1, C1orf54, PLCB2, SLC16A1, ERCC6, PPARD, ACTN2, ADGRG2, DNMT3B, C4orf33, CENPE, ALDH1A1, DNAI2, NELFCD, HSPA2, MYEF2, SLC37A3, JMJD6, H2AX, CTSS, KIFC1, UBASH3B, RBMS3, ZNF133, POLG2, HSPD1, SPRY1, DSG2, EYA2, TSHR, POU2F2, HACE1, BHLHE40, TM4SF1, NUDT3, CX3CR1, VEGFC, TMEM154, PTCH2, IFI44, GRIN2B, MRC2, IL21R, CD80, RELL1, NUCB1, SLFN12L, S1PR4, ABHD4, IFIH1, GSDMB, GLMP, MAB21L3, GPR137B, RBM3, TMEM88, MILR1, DEPDC1B, DKK2, ZNF808, EIF4A3, TNS3, VAV1, RFX2, SCD5, PTPN1, ADTRP, SLC45A4, CA13, DNAJC14, WDR3, ESRRB, ZNF514, LOC400499, EHD1, CRTAM, CP, PSKH1, DOCK6, ARMCX1, NR1I3, PAQR3, CTTNBP2, TNFSF9, SLC7A2, TAB1, COL8A2, RAB7A, HELZ2, TNFSF10, AMOTL1, RHOU, OSM, WNK3, DLG3, CPNE9, PTGER4, SEPTIN6, ZNF568, SOCS3, GKAP1, EYA4, RPL36A-HNRNPH2, PLK3, ARID5B, HTRA4, TUFT1, CYTIP, NAF1, PDSS1, MRTFB, SLC13A4, CD38, USP2, SLC25A37, SPATA20, PDE4C
